Paper: PMC12350923
Gene lists read by software from the paper's tables and supplementary files (Rummagene). Names were converted to human gene symbols, whatever the organism studied; row order is not kept.

Column: 41598_2025_12651_MOESM7_ESM.docx-0-Unnamed_0
Genes (9): ACKR4, AIM2, CDK6, DEFB1, ERAP2, FYN, IL1R2, IL6R, TNFRSF4
